Paper: PMC10694949
Gene lists read by software from the paper's tables and supplementary files (Rummagene). Names were converted to human gene symbols, whatever the organism studied; row order is not kept.

Column: 12885_2023_11648_MOESM3_ESM.xlsx-Sheet1-Gene-name
Caption: standard, 117 DEGs of CD8+ TEX were identified. Volcano and heat maps showed that 10**2**  Additional file 3: Table 2. Prognosis-related CD8+ TEX-related differentially expressed genes in HCC
Genes (51): SNX17, PSMA5, SRI, LIMS1, NRBP1, TRAF5, GABARAPL1, ANXA5, TFRC, HNRNPLL, PHTF2, FIBP, BATF, PRDX5, EWSR1, PPM1G, PON2, PFKP, CD63, GPD2, PLPP1, PTGIS, PKM, GAPDH, BTG3, ITM2A, CD2BP2, TNFAIP3, MTHFD1, FKBP1A, NUDT5, SYNGR2, INPP5F, TTYH3, OSBPL3, LSM2, DRAP1, MIS18BP1, LIMK1, GMDS, STAM, AIP, TBL1XR1, MAD2L2, KIF20B, CAPZA2, VMP1, TPI1, TRAFD1, CASP3, CTSD

Column: 12885_2023_11648_MOESM2_ESM.xlsx-Sheet1-id
Caption: between HCC and normal liver tissues were analysed based on the TCGA-LIHC dataset (Fig. **1**)  Additional file 2: Table 1. Differential expression levels of CD8+ TEX-related genes
Genes (211): MAD2L2, CTSB, MAPKAPK3, GBP2, VMP1, SRGN, RALGDS, CSF1, ARNT, PPM1M, CD7, PARP14, PSMA5, PDLIM7, PAM, OS9, APOBEC3F, ATXN1, DRAP1, COQ10B, ZFP36L1, LIMS1, PRDX5, PMF1-BGLAP, SPTAN1, MAPRE2, LDHA, NFAT5, RFX5, AIP, CTSD, TRAFD1, ANKRD10, RHBDD2, SNX17, GABARAPL1, LAG3, BCL2L11, SSH1, SLC2A8, CASP3, PELI1, STARD4, ETV1, RAB27A, TNFSF4, MCL1, PLPP1, TOX2, TNFRSF1B, CAT, CCL3, ACSL4, CD27, CREM, RGS1, GFOD1, NAB1, MYO1E, JMJD4, ETNK1, HNRNPLL, ENTPD1, IRF2, PSTPIP1, SYNGR2, TYMP, CAMK1, BTG3, CD82, TBC1D4, ARPC1B, GOLIM4, ITM2A, TNFAIP3, PTMS, SAMD9L, COTL1, HLA-DMA, TNS3, PHTF2, MTHFD2, GTF2I, RGS2, CTNNB1, CALCOCO2, GSTO1, ACP5, NDFIP2, APOBEC3C, VAMP5, PKM, SARDH, FKBP1A, NAPA, FIBP, CBLB, LSM2, OASL, BLOC1S2, MX1, PSME2, PARK7, GBP4, IFI16, ARID5B, CSNK2B, PHLDA1, STAT3, ZMYM5, IL2RB, GLDC, NASP, MYO7A, CTNNA1, GMDS, NR4A2, CD84, ZNF79, NEDD9, SEL1L3, IFI35, CCND2, NRBP1, UBE2L6, MIS18BP1, SNAP47, INPP5F, RIN3, NCF4, CD63, GALM, ANXA5, CLSTN3, RNF19A, LAT2, LY6E, EID1, HMOX1, GPD2, MTHFD1, PON2, LYST, RBPJ, NUDT5, PTPN7, ARL3, STAM, HLA-DRA, CXCR6, IFI6, TRAF5, GALNT2, APOBEC3G, SNX9, ARHGAP9, SLA, WHRN, PRKAR1A, CALM3, PLSCR1, BATF, ITGAE, PMF1, PTGIS, IGFLR1, CXCL13, EWSR1, TBL1XR1, PTPN11, ATP10D, APOBEC3D, SUSD6, IRF9, GAPDH, PFKP, ABCG1, LIMK1, SRI, TTYH3, CD2BP2, MS4A6A, GGA2, LSP1, PPM1G, DCAF11, TBK1, EPSTI1, CAPZA2, CD200, DDX60, ACTN4, PRDM1, BST2, TPI1, RNF31, ID2, HAVCR2, KIF20B, IFI27L2, SAMSN1, MAP2K3, OSBPL3, PRKCH, VCAM1, OAS3, FAM3C, TFRC, ID3, PDCD1, GBP1
